Paper: PMC6079274
Source: Rummagene, which extracts columns of genes from supplementary tables. Genes are given as human symbols even where the study used another organism, and not in the table's order.

Column: fonc-08-00287.nxml--JAK_STATs
Caption: full list of proteins regulated by the pathway via different STAT proteins, see Table **3**  Selected survival-related genes regulated by members of STAT family of proteinsSTAT1STAT2*STAT3STAT4STAT5STAT6
Genes (6): JAK1, JAK2, JAK3, STAT1, STAT3, STAT6
